Source: Rummagene, which extracts columns of genes from supplementary tables. Genes are given as human symbols even where the study used another organism, and not in the table's order.

Genes (8): TP53, PIK3CA, ERBB4, SMAD4, KRAS, STK11, EGFR, MET
Column: oncotarget-09-31066-s003.xlsx-Ark1-Unnamed_1; oncotarget-09-31066-s002.xlsx-Ark1-Unnamed_2
Caption: All assays were purchased from Bio-Rad, and all relevant information can be found in **Supplementary Table 2**

Paper: PMC6089565
